Paper: PMC9283042
Source: Rummagene, which extracts columns of genes from supplementary tables. Genes are given as human symbols even where the study used another organism, and not in the table's order.

Column: BMRI2022-2309339.nxml--Hub_genes
Caption: screened by Cytospace, we performed a Pearson coefficient analysis of them, as shown in **Table 2**  PROK1 and PROK2 are associated with hub genes, Pearson's coefficient, and P valuesPearsonHOXC10HOXD13SOX4GATA4HOXA9
Genes (5): GATA4, HOXA9, HOXC10, HOXD13, SOX4
